Gene lists read by software from the paper's tables and supplementary files (Rummagene). Names were converted to human gene symbols, whatever the organism studied; row order is not kept.

Genes (2390): CREB3L1, ZFHX4, TWIST2, BRD3OS, CSMD2, MAMDC2, PKMYT1, PSMB6, EFCAB12, MAP3K6, ZDHHC11B, TPBG, GPR17, LRRC73, RPL14, GTF3C6, KPNA2, LEFTY2, CELA1, PCNX1, DIPK1A, TUBB, CDHR2, CLEC10A, RAPSN, GPR75, ZNF776, SRGAP2B, ATP6V1F, GOLGA8A, NEGR1, STRN3, SFSWAP, TBX1, ZHX3, LRRC75B, IGSF11, MUC12, CATSPER1, PISD, HRK, SLC30A10, SSTR1, CHST10, TEKTIP1, MYO1B, CLEC12B, INPP5J, SHF, GSE1, CDC42, FBN1, ZFP1, ABRAXAS2, EML1, SIX4, HTRA4, C1orf54, NOL3, TMEM240, MMP21, ECHDC2, USP3, GOLGA8B, FGF7, RAPGEF5, FGF17, STAP1, ZNF333, DDI2, GNMT, PODN, GTF2H5, CAPNS2, ATL3, GBP4, CENPH, TMEM109, TYRO3, CHI3L2, TAS2R50, MFAP2, TMEFF1, ME3, FOXD4L1, PLPP3, DGLUCY, PLAT, PPIP5K1, PHOSPHO1, NTRK3, ECM2, ISLR, NLRP6, HCCS, CYP51A1, LRP4, SWT1, GNB3, TAS2R46, LARP1B, DKK2, EPHA10, CCDC180, FAABTP, CCDC194, CCN5, PRF1, RIC3, SLC2A1, HRNR, CYP2D7, NANOS3, MMP2, FERMT2, HLA-DRB1, PCDHGA11, MRPL15, HGD, PGPEP1L, NYX, DAAM2, ZNF706, SRD5A3, RBM33, KCNMA1, GFRA1, DRC4, LRRC37A, RNF217, TLR7, RBM23, RRH, UXT, KDM4D, ADGRG6, FBXO5, PNOC, LRCH3, TAF9B, TKTL1, PCDHGB1, LRRC32, NACA, NME1-NME2, H1-6, LAX1, TMEM175, DRD4, CKLF-CMTM1, ANKRD36, TRMT5, MGAT4C, MRPL18, TMC4, SIPA1L2, HBEGF, CLEC1A, ABHD14B, RSRP1, UQCRQ, MT-ND2, BORCS8-MEF2B, ATP5MC3, SYT11, ATP5PF, YIPF5, OVGP1, HSP90AB1, NFE2L3, SS18L2, HMCN1, CYBB, SCP2, MAOB, ACTA1, POLR3G, PRSS8, PDLIM4, PDGFRL, MAP1LC3B2, GINS2, QNG1, DDX21, HLA-DOA, DCN, MSR1, ADGRL4, ABCA10, NKAPL, PPA1, XNDC1N, CAV1, KCND1, CFAP54, MIB2, SH3PXD2B, MAEA, SLC16A1, CEP131, NTF3, LUM, LAMA4, HOPX, XRRA1, ARL2BP, FGL2, PRSS27, CD79A, CEP70, DAPK2, SANBR, SPPL2B, PLGLB2, OBSL1, CLHC1, APOBEC3B, PRSS57, SLC10A4, ENOX1, ARMCX1, MYO15B, GNRH1, PPP2R3B, MFAP4, PLA2G7, ATP5MC2, CAVIN1, SH2D1A, RPS27L, PRSS23, BPNT2, WRN, ATP5PD, MOK, PTBP2, FLRT2, PNMA3, EIF3L, LRRC15, TAFA5, RGS1, FCHSD1, ATP23, RP1L1, KIAA0825, CGNL1, CRYAB, TIMM23B, PTDSS1, PRR36, C20orf204, HLA-DPB1, KLF10, SUCO, SYDE1, SLC23A3, TAS2R19, CCL3, RAB7A, TERT, NUPR1, MOCS1, RUFY4, PSMA6, FKBP10, GORASP2, PLS3, ZEB1, C17orf58, MAPDA, ZCCHC2, SPMIP2, FBXL13, ZNF586, RCHY1, LAMTOR3, GCNA, SLC22A1, EZR, GPR37L1, ADCY10, EYS, GRIA1, SCRN1, KMT2C, RNF207, GABBR2, ADAMDEC1, PEDS1-UBE2V1, STPG2, PLCB1, SBK1, NXT2, H3-5, OLFM1, BRICD5, P2RY14, LAYN, CAPN8, SPATA6L, NXNL2, TMEM150C, ANKRD2, LRRC4, NRXN1, MT-ND5, DSTN, ZNF746, RPL10, TAS2R13, SDC3, HCST, BRINP1, AP1S2, RHOBTB3, PLCD4, MAPK8IP3, SOD3, GOLGA6L10, HSPA6, MT-CO2, CEP15, RBPMS2, ZFPM2, ZBTB33, NRGN, MT-CO3, PRR11, SMIM34, FAM20A, PENK, MOXD1, CCER2, POGLUT3, MYO7B, FBP1, SLC1A4, PROC, RGPD1, SLC6A13, PRDX1, FOXD4L5, POGLUT2, KLRD1, PCDHGB7, LTA, ANO5, SUMO1, RPL23A, RALGPS1, CCBE1, PIGL, KRTAP10-2, SLAMF6, CCL4, HP1BP3, SRCIN1, OR52K1, WDCP, PDZRN3, LRP6, ALDH1A3, LPAR2, PIWIL2, MORN2, MUC19, TENM1, ZBTB2, NOTCH2NLC, SLITRK5, IGFBP7, IL23A, CCR4, AGAP6, FBXO39, UBLCP1, ASPRV1, SPATA6, AKR1C3, SIM1, NXT1, CLVS1, MELK, HBA2, NDST3, PALD1, OCIAD2, PLSCR4, PHYKPL, FFAR3, ZNG1E, TXNL4B, ARPP21, SLFN5, ZCWPW2, SLC3A1, SET, MASP1, ABCA2, SLC4A10, PDLIM7, CD1B, SNRPC, SPDYE16, FAM156A, ERICH6, STRADA, NPIPA2, COLEC12, ADAMTS17, TRIAP1, RPL34, FGF22, F8, MBOAT2, GUCA1B, L3MBTL1, SOX4, HNRNPF, EZH2, HCAR1, ANKRD36B, TENT5B, WDR3, CPZ, FAR2, VTA1, SERPINE1, PRPF40B, VAT1, MUC20, SERPINB9, IQCN, NPIPB9, KIF27, DCAF4L1, GSK3B, ATMIN, ZNF385A, FRY, NIPSNAP3A, DARS2, RHNO1, ZDHHC11, CDK5RAP3, TAS2R43, ADAMTSL1, UNC5B, OR2T11, SLC25A3, NKAPD1, ATP2A1, ERFL, SCD5, TMED6, SPRY4, EEF1G, ZHX1, SV2B, KRT74, ROBO1, CD8B, DHCR24, CCL8, LNPK, KIAA0319, CD3E, ICMT, NPIPB7, PSAT1, TENM2, PRR5-ARHGAP8, CD52, ARCN1, RASGRF1, FPGT-TNNI3K, NDUFB11, COA7, ABCA13, SHISA7, OR52P1, C17orf67, C2orf15, MMP1, MT-ATP8, FGF1, PDK4, FAM209A, NKX6-3, PSMG1, SEMA5A, CCR6, NOTCH1, NTNG1, DOCK4, PALM2AKAP2, BNIPL, CENPS-CORT, PTGFRN, CCR2, PPFIA4, DLG2, SLC35E3, VPS8, C1orf162, SCMH1, NUDT7, C6orf132, ATG7, ZNF580, POLR2J3, ZSCAN31, VEGFB, OR6N2, ECM1, PPIAL4G, CYP4F12, CYP2D6, PHLPP2, SHOX2, PLA2G4B, ETS1, DEMA1, IMPG2, GCSAM, XRCC6, ARPIN-AP3S2, FAM174B, NCF1, ADGRL2, ZNG1C, CNN3, ST3GAL3, HSPB8, CR1L, GIMAP8, TSPAN31, ATF1, VIT, ZNF730, EEF1AKMT4, GZMK, ALG1L2, UBTD2, NR2F1, AMDHD2, SUMO4, RHEBL1, TMEM192, STEAP2, RELT, PGGHG, CCR9, SCNN1D, NRP1, MARCHF4, ATP5MGL, DLC1, CLEC16A, ANKRD20A1, DZIP1L, AMOTL2, ADGRG1, SGK2, ADTRP, MEOX1, METTL24, HMGN4, BDH2, CCN2, SEMA6A, COL3A1, AMT, CACNA1E, FILIP1L, CXorf65, RAMAC, OIT3, XKR6, TMEM254, COL1A2, TWIST1, NKG7, DOCK5, CEACAM19, PHKG1, BMPER, CNPY2, DTNB, STC1, MCTS2, LTC4S, SYNC, STIMATE-MUSTN1, GRM2, MACROD2, CDH23, MRPL35, NCOR2, SAFB2, GPC1, HSPA8, LRRN3, MIPOL1, CHODL, PNPLA4, PLA2R1, KRTAP16-1, FBXO25, KIAA1143, MAGED1, COL16A1, ARHGAP24, L1CAM, GJA1, CX3CR1, LIMA1, CCDC13, BTF3L4, SPATA18, FAM157D, MZT1, POSTN, YAP1, MATN1, P4HA1, ARSJ, BICDL2, STAC, SIGLEC1, KLHL17, SH2D5, LAMA2, TRIM25, NSA2, DNAH12, C5AR2, PPL, NUDT15, CIB2, HHIPL1, PMP22, TF, MYH3, PRKCG, NACAD, PDE1B, UGGT2, ZNF169, MX1, ACAT2, KCNH3, RSPH10B, CAP2, SLC22A13, FGF5, GABRE, RDH16, ZNF695, TRIM74, UBQLNL, TFAP2C, SPR, PTPRK, SCIMP, SEMA3D, PNMA5, COL4A3, SKA2, RSPO3, CLSTN2, ZNF165, APOLD1, ARHGAP4, SEMA3B, RPA3, CNTNAP3, ADAMTS2, IGFBP3, NPIPB5, CES4A, NIFK, FCRLA, BICC1, MRNIP, UTP14A, UPB1, GREB1L, VASN, FCHO2, RPS26, BCCIP, RPL29, UPK3A, TYMS, NT5E, GPR18, ITGB4, KLRB1, ANO9, SMIM10L2A, OR56B1, ALDH1B1, NABP1, DOC2A, SERINC4, FAM209B, LY86, ADGRB1, PPT1, ATP6V1G2, USP49, CNIH1, CIMAP3, KCTD6, SCX, CES1, CDC6, LGI4, MYH11, CHCHD4, TMEM126A, PRRX1, NUSAP1, ABI3BP, FOXD1, DNAJC6, TAS2R31, MT-CYB, VSTM4, ATP8B1, HBQ1, TMEM123, EFHC1, PPM1E, HOXA11, CD276, LY6G5B, PARP10, ATXN1, B4GALT2, IL20RB, STRC, PTX3, KCNE1, BGLAP, TNFSF11, ELAVL3, BANP, PCDHGA9, TBC1D3L, LGALS2, SLIT3, JCAD, PARPBP, UBE2E1, OR2L2, GTF2H3, SYNPO2, RIBC1, CD81, HTR2B, VPREB3, KIAA1217, ABCA7, GPR15, EIF3E, SNRPB, GALNT14, LIPA, POU5F1, NOTCH2NLR, SLC16A2, FCER2, CDRT4, SCGB2B2, LRIT3, PRH1, MOCS2, GPNMB, VBP1, CCDC6, ZBTB20, FCER1A, DUSP4, CCDC73, CTNNA3, CLEC18C, HPRT1, ZIC1, SCD, ADAM20, TG, PBX4, FRA10AC1, FAM193B, ADAMTS12, TBX18, RGPD3, OR52K2, COL9A3, CNTNAP3B, C6orf163, OVCA2, FAM9B, PLIN5, TPST1, ANKMY1, SSR3, SH3D19, QTGAL, NOXRED1, HUS1B, FHOD3, GALNT15, CSRP2, UQCC5, HSPB1, HAND2, TSSK4, GPR21, LENG8, FRMD6, IGF2BP1, CD101, MYO1F, GPR137C, KRT8, RSKR, WDR97, SPIN2A, TIMM9, ZFC3H1, PLXNA2, TUSC3, CENPQ, TSPAN13, ALKAL2, SLC25A43, CRYGS, CA12, CCDC150, FAM3C, ZC3H11D, CCNL2, PPIAL4E, CD5, LMTK1, FIBIN, LILRA4, IGFBP4, ADPRHL1, MPEG1, EBLN2, XCR1, ZFP36, ATP9B, CEP63, CEP57L1, IL6, H3C7, GP9, ALS2CL, C1QTNF6, CFAP157, CXCL10, CD1E, OR2G6, SLC35F2, ERRFI1, ZCCHC10, H2AB2, DPF3, ENAH, BCAT1, SMARCA5, ABCC9, AMOTL1, ISM1, TNRC18, LSM2, ROBO2, CRABP2, DCTPP1, CENPK, WDPCP, CCN1, ICOSLG, SPRY3, CCDC169, RANBP17, PRB3, MT-ND3, IL1R1, FAM229A, ATG101, PCYOX1, DOK6, GRIN3B, LILRB5, LRRFIP2, F3, HOXA10, TAS2R3, DDA1, NLGN3, COL10A1, DCLK3, PCDHGA7, MYO15A, GPR176, SLFNL1, GARNL3, C2orf92, KAZN, TP53RK, CRPPA, SULT1A4, WNT10B, CPLX1, NHERF4, SMARCA1, CCL4L2, IMPDH2, OPHN1, CD86, MRPL13, SCN8A, DGKI, SLC37A3, CATSPERG, HOXC6, MGST1, WNT5B, ENPP4, SRPX, RNASE6, ENO3, CPNE9, FAM180A, ZNF425, CFAP251, DCLK1, MRPS18B, UPK3B, DCLRE1A, GOLGA6A, MT-ATP6, EMP1, FLACC1, ABCA5, BAIAP2L2, APC, HMOX1, CTSO, RFX8, SMYD3, NEDD4, FLYWCH1, RPSA, COL11A1, CEMP1, ACTR3C, CNDP1, TREX2, AQP3, MND1, CCM2L, LOXHD1, FXYD1, MFSD6L, LRRC37A2, ZBTB6, KIAA1549L, SLC9A5, TMEM98, RND3, RGPD5, PDCL3, H4C11, P2RY4, TTN, RCCD1, PPIC, GPR135, METTL9, CACNA2D1, DUSP14, ERC1, DNAI4, TBC1D3I, EFEMP1, TBX5, SNORC, TMEM47, NHLH1, FOXD4L6, ANKRD23, PAIP1, HEPH, LDLRAD4, UCN, CMTM8, RASSF8, ANKDD1B, SCN2B, CCDC81, CCND1, MXRA5, NKTR, PDE1C, ORC6, MAP1B, EIF4H, MRC1, CHRNA10, GZMH, IL2RB, CDK8, CNTNAP3C, NPTX1, ASPG, ZNF22, MT-ND1, RPL7A, UNG, MADCAM1, LIMCH1, CHST14, VMA21, ADGRF3, POMP, SIX2, CCDC17, LEAP2, CRTAP, F10, MLNR, STEAP1, TRPV3, OR2L8, ACOT4, LAMB1, EMC7, FOXD4L4, FAM167B, CALHM6, KCNIP3, LHFPL6, LOXL1, CTSW, FZD7, NUP214, ERCC6, HYPK, FNDC7, ATG16L2, HLA-DMA, TTC34, CLASRP, ARMH2, PCGF3, RLN2, TRIM50, FYRD1, CD209, MSH4, STC2, WNT5A, PDIA6, NAGA, COL8A1, UNKL, NME2, NFU1, TGFBI, TAS2R60, TMEM14A, GNPNAT1, GOLGA6L4, N4BP2L2, MMGT1, SLC26A8, GLO1, SH2D4B, SGMS1, LOXL4, LRP2BP, SMKR1, TCL1A, TBX3, COL23A1, SMAD7, OBSCN, OOSP3, TAS2R20, HSD17B6, PSG5, MSMO1, JCHAIN, NIPAL1, KIAA1671, FGF2, PPP1R16B, RBAK-RBAKDN, MRGPRF, S100A16, OPN3, HLA-DQB2, RBM44, RNF225, PCBD1, ADAMTSL3, PNN, CXCL3, CATSPER2, PDIK1L, RABL3, CFAP58, THBS2, VAMP5, SEPHS1, RCAN2, OTX1, DYNC2I1, SPPL3, LMF1, UFL1, MTCL3, RPLP0, PXDNL, EPAS1, ANKK1, RBBP9, CNTN3, RPA4, CD1C, POLR2J2, PCDHGA5, KCNJ14, CAVIN3, EMILIN1, TMEM14C, CDC25C, PUS3, C1QTNF4, GRIN2C, EEIG2, GP1BA, CUBN, ITGB1BP2, FANCL, TLK2, S100A10, GNG12, PDCD2, ARRDC5, MGP, FUCA1, CTNND2, PDPK1, ADGRB3, CYP4F8, UBAP2, EIF3F, PTGR1, PF4V1, OMG, GTSF1, TBX15, SLC39A5, POU5F2, OR2T10, SCN1B, GAS6, SLC61A1, CD8A, SLC9A8, MEIS3, ZNF117, OTUD7A, SHISA9, NPIPB12, ANXA5, PCDHGA8, CC2D2B, MT-ND4, AVIL, CXCR6, IFITM10, CFLAR, HSD17B1, MRPL39, ATP2C2, ENOSF1, LENEP, RPL36A-HNRNPH2, AHSP, CSAD, DPYSL3, DHFR, COLEC11, TCHH, TPMT, SDK1, SLC60A2, SPINK9, ORC4, HLA-DPA1, MYT1, RILPL1, AKR1C2, OR56A4, COPRS, THY1, GPR85, HAVCR2, CLEC20A, BDKRB2, RTL6, FN3K, NUP62CL, CCDC78, UBE2N, ANTXR1, PDCD1LG2, PCDH17, DNAI7, SGPP2, UMODL1, C1QB, INAVA, UTS2R, IGFBP6, SYCE1L, DPY19L2, VAMP1, AOC3, COL15A1, CFAP70, SRI, PNPLA7, SHANK2, GRAPL, GEMIN6, TIMP3, OOSP1, SPTSSB, RND1, SMIM30, RNF182, KCTD12, GPR183, CTNNBL1, SOX15, OR2L5, PLXDC1, NDFIP2, BAZ2B, BLVRA, STX3, UBAP1L, SPMIP8, BIK, POLR2D, TMEM132A, MYCL, ERH, SLC35G5, RAD51, AXL, PI3, RHOXF1, MPZ, AGAP9, HSD17B14, RCAN1, FBLN5, TUBA8, ALDH1L2, TMEM234, NRN1, COX7C, SREK1, FKBP1C, MYH7B, TRPM6, GAR1, RNF144B, DDAH1, MC1R, STMN2, CLDN7, STK26, GIPC2, GSTO2, GAS1, ESD, SLC2A10, CD163L1, NUS1, SPIN1, DPT, ZNF391, ROPN1L, SULF1, PPP1R10, PTGIS, DKK3, CCNE2, DPP4, EID3, PABPC1L, HSPB7, NOS1AP, COL6A1, CATSPERE, ITGBL1, CD33, PMFBP1, C3orf62, GPR61, U2AF1, GPX8, CTSK, CROCC, C17orf113, COL5A2, AGAP5, IGFBP5, ZNF385D, TMEM35B, EPS15L1, AMACR, SLC22A15, STOX2, DHX34, VDAC1, NDUFS4, LIG1, SMIM38, GBP7, PHB1, KNDC1, CADM2, RALGAPA1, CHAMP1, THSD4, KBTBD12, GRB10, CACNG8, MEX3D, MPDZ, PPP1R14B, CDH13, HTATSF1, APLP1, NPIPB4, PRPS1, TDRD6, ADAMTS1, IFITM2, LSAMP, LUC7L3, MGAT5B, LIMK2, CCND2, IFNG, BRSK2, EGFR, SPCS2, NFATC4, SAP25, EZHIP, TBC1D3B, TAS2R4, ARPC1B, COX5A, FAP, RASEF, ISL2, SGCB, POLR2K, OR5AN1, PRXL2C, POLE2, MAGI1, CD3G, KLF11, PRODH, CCDC154, ARHGAP22, FOXD4L3, FOLR2, RPS4X, PJA1, DNAAF11, ARNT2, ASS1, CD1A, COL6A3, JPH2, SLC25A2, GPHRB, CCR5, PDGFRB, GOLM1, LMCD1, OR4F17, KCNC4, MYRIP, KY, IQCJ-SCHIP1, MRPL51, RTP5, SDHC, CERCAM, CD200, FBXL8, CORO2B, ULK4, BCAR1, GALNS, ANXA1, ABHD16B, CLMP, ARRDC4, ZNG1F, SPDYA, ADM5, RBM14-RBM4, PDE2A, HOXC8, STRN4, RHOT2, H4C8, KDELR3, APOBEC3C, RHOU, VDAC2, MGAM2, FBXL7, GARIN1A, SMIM15, VGLL3, HMMR, COL5A1, SPC25, DNAH17, SLIT1, ANKRD18A, ALPK1, ANKRD36C, CXCL9, TAF11L5, SPDYE2, CLK4, CACNB4, FGD1, MS4A4E, RCN3, SOFU1, CWC22, RNASE4, POTEM, CFAP53, PROCA1, HPF1, RPS3, PSMG2, PLXNA3, PAMR1, BHMT2, ANKRD18B, CACNA1C, CTAGE6, EBAG9, DDR2, NRXN3, MISFA, WDR86, HEYL, DOT1L, TM4SF1, OSMR, BRCA1, AKR1E2, WHRN, CMKLR1, GALNTL6, C12orf75, UVSSA, EHD2, TMEM253, TGFBR1, LBH, GPR171, SNX2, CATSPERQ, VPS13B, PPP1R3C, FOXD4, PLPPR4, MLH3, RPL7, GTF2A2, PCDHA4, CCR8, AMH, LYRM2, NAA30, ASPH, NBPF26, EEF1A1, CFAP45, TIMM17A, TADA1, FSCN2, SEC31B, RPL4, DAD1, MT-ND4L, H1-7, DKK1, C10orf95, NQO1, CEACAM21, CTHRC1, WDR89, APBB3, OSR1, JAKMIP3, TAS2R14, CD160, NOTCH2NLB, TNC, LPP, FBLIM1, MZF1, SLC4A9, GPR25, AMHR2, REC8, MICOS10, MRPS10, HBB, CLEC18A, WWOX, GDF5, SHROOM3, HLA-DRB5, NDUFAB1, CPNE4, CHIT1, CCAR1, GFER, SCGB1C1, ACAP3, DLL4, ZSCAN10, G3BP2, LASP1NB, RSPO4, CXCR5, XPO1, KCNS1, MTG1, SYPL1, LYPD6B, PARVA, NFIB, DYNLT3, ERV3-1, UQCRHL, PTTG2, NSUN7, HSPA13, NTNG2, MRPS33, CHST3, NPIPB13, MCAM, HACD2, NPIPA5, FBLN2, SLC26A1, EPHB1, BBS12, SLC1A1, BTG1, ZNF816, MYBPC3, ACKR4, PCP2, RBM7, B3GNT4, EEF2, AZIN2, STK3, GRIA3, MRPL48, HAL, IFI44L, CCSER1, ALDH8A1, ARF6, HINT1, LTBP3, MOCOS, ERLEC1, CDC42EP1, MRPL45, IHO1, SLC19A1, ZNF577, ENPP2, HSPB6, CISD3, NDUFB2, IHH, DENND3, GZMA, CNIH2, TMEM88, VMP1, ISY1-RAB43, ISCA2, ADAM11, PDZD11, PNPO, SAP18, PTP4A2, SRRM5, PSMA4, H2AC6, IDUA, JSRP1, SCT, C1QTNF1, CDH11, KCNQ4, CRTAM, PDGFD, DERPC, ASIC1, ECHS1, TRHR, SVEP1, NCR3, CFAP298-TCP10L, GLRX2, ATP5PB, EFCAB8, KLRF1, PDE6G, LEKR1, KCNJ6, MS4A4A, TMEM230, SAMSN1, PAX2, TAFA2, BCO2, OR56A1, KPNA3, STPG4, STMN1, PARD3B, CSPG5, RYR1, KIR2DL3, GDNF, CLC, NDNF, DNMT1, TSSK6, NR2F2, NPIPB3, A3GALT2, PGAP4, PPIL1, NEK11, SPACA6, CSPG4, ATAD3B, ARSG, CDH3, ZNF581, SYT15B, RFK, KCNK2, COIL, MAB21L3, KIF23, SEZ6, KIR2DL1, MORN1, TPH1, SSR1, TYW1B, GVQW3, FZD4, PNPLA3, GLRB, TMEM144, RPA2, ATXN2, RYR2, ARL17A, HLA-DRA, EVA1A, LDHA, ICOS, CENATAC, ELK3, PTPN21, PABPN1L, SFI1, LAMC1, BMP3, NALF2, MXD3, TENM3, GKAP1, TRNP1, PAPPA, FAM185A, ABHD14A-ACY1, LYRM7, NUDT11, LYPD6, KCNK15, LOX, PRKACB, PFKFB3, GLB1L3, TMC1, PCLO, MYH10, TAS2R5, GREM1, KDM4B, UTP11, KCNK12, BORCS8, ALDH1A2, H2AC16, SPACDR, WDR27, SLC15A2, FEZ1, PDE4C, D2HGDH, LRRC42, POLR1F, KLC1, NEXN, EXOC3L1, CCDC30, RTN4RL2, TEAD3, MYL9, ZNF625, EFCAB11, BOC, NPIPB2, CAMKMT, PCDHGA6, NRG2, EPB41L1, NCS1, TMEM97, HSPG2, SLC22A31, CEP295NL, AOPEP, EME2, SCNN1A, FABP3, DPEP3, MEF2B, GPR52, PEBP1, CMYA5, RPP40, FAM228A, SUSD2, SLC22A14, PSME2, CCDC9, SERPINB2, DEPDC1B, HECTD2, PTPN14, SLC39A6, RHPN1, DNASE1L2, XAF1, RPL3L, FJX1, BATF, ANKRD11, LDAF1, ZNF304, CFAP68, CIT, LRRC37A3, KLHL31, KCNA5, XPNPEP2, UBQLN3, TRAT1, THNSL1, SQLE, MT-ND6, PLG, SLIT2, AP1M2, GNPDA1, C11orf87, HLA-DMB, SMAD6, SLC9A4, REPS2, SNAI2, CD248, SPINK2, GRIN3A, TEX29, GPN1, CUZD1, CHD2, PAPPA2, SLC30A4, HAS2, PPP1R12B, RPS10-NUDT3, THAP12, XPO6, DCUN1D4, ZNF639, MET, NPM1, C1orf21, LARP4, TCEAL8, LRRN4CL, PSMD10, NRAS, ODAD4, TMIGD2, ERMN, PILRB, PCDH18, CHCHD2, COX7A1, PTMS, RARRES2, SRRM2, REELD1, STK17A, FGFBP2, UCHL1, CA4, RBL1, ABCC2, OGT, PRELP, ITIH4, DLGAP2, GABRD, RDH14, P2RY10, NR2C2AP, BCL6, CETP, TCIRG1, TMSB15B, CCDC142, NES, ZNF208, PIERCE2, PCNT, ITPR2, PCBP3, BIRC3, NCAPG, B4GALNT2, TMEM69, RNF213, ABCA1, MAN2A2, ALOX5, YWHAB, CRYGN, DMAC1, KBTBD8, ANGPTL2, RAPGEFL1, IL13RA2, RNASE3, TMEM237, GPRC5D, ARL4C, CYP26C1, FN1, FARP1, QRICH2, KRTAP10-3, SDR42E2, WDR64, COPZ2, OR2B6, SLC25A24, AGBL3, C1QTNF12, HLA-DQA1, RIMOC1, FKBP7, NPFF, CD4, MORF4L2, PAQR5, LIN7C, MRPS35, COX7A2L, MIER3, CCNH, MAL2, G0S2, RBPMS, MECP2, CLDN11, IFT22, HEATR9, IL27RA, PDPN, MFAP5, RECQL, CD300E, MED12L, HEG1, MRAS, REM2, SELENOF, LINS1, NPIPB11, TSPAN3, CHST1, EOMES, CBY3, SFN, OR52B2, OSTC, NSDHL, PRELID2, PAM16, PGRMC2, APCDD1, CDKN2A, CKS1B, RAB3B, DBN1, ACOT1, FSIP2, MRPL50, CCDC87, TAS2R30, ADAMTS10, CCL2, CARD14, LRWD1, RFX7, UNC50, COL12A1, RGMB, UCP3, DNAH7, SLC35A1, SDAD1, KIRREL1, COX16, MMP14, TOMM20, YPEL3, ZNF771, KCNE5, REEP3, PCDHGA12, ARHGAP44, HEXD, PRRT4, IGF1R, TLR3, LIMS3, RGL3, CLEC4C, LPIN3, LDHB, CCDC80, COMP, PYGM, PEA15, ITIH5, ST7L, KCNQ1, ANLN, EIF2A, CHCHD10, PIPOX, SNED1, MYO10, PLGLB1, TSPAN15, LTBP4, ELF3, OSR2, EFNA3, TRAM1, GZMB, RGL2, PCDHGC5, PLK1, OR52I2, KRT10, PVALB, SCN11A, BAIAP3, CRHBP, C1orf115, CYP2E1, FAM174A, PSG1, FNDC3B, WDR62, SVIL, SIGLEC11, FLNC, KANTR, ASMT, PANX2, SCART1, LRRTM2, NKX3-1, CRYZ, TAS2R41, RPL6, ACTN2, DACT1, SKA3, IL17RB, DZIP1, RPS5, CDH1, ZDHHC19, SPATA31A1, DCDC2, CADPS, C16orf46, RELN, KATNIP, PIGG, PPEF2, TMEM269, ZC3H11B, KRT73, TRIM73, RAB6B, SRPX2, TNFRSF11B, HMGN2, H4C1, KIR3DL1, CTSL, DNAAF1, RAB26, MT2A, TOMM22, GDPD3, MKX, ZDHHC15, SAXO1, NBL1, OR6N1, ABCB11, SERPINI1, GCM1, PTPRT, PHLDA3, PKIA, CCDC24, UBE2T, AGO3, MID1, SNRNP70, BTNL9, FCRL6, CFAP92, SCAND3, COXFA4L3, LYZ, ZNF732, MCF2L2, DUSP5, C13orf46, NEB, HYLS1, ODAD1, IRX5, EMX2, GPR161, ASIC3, SEPTIN3, IP6K1, CSPP1, AKR7A3, GOLGA6L9, RHBDL1, FBXO45, SLC25A5, CDKN3, MCM10, CERS3, SNX7, OR2AK2, CPE, HSPB2, LRGUK, NPIPB8, PKLR, DNAH1, MALRD1, PCNA, HDAC8, KHDRBS2, LINGO3, CACHD1, LARP6, DISC1, XKR9, PCMTD1, MGARP, PRLHR, NDUFAF4, FOSL1, EIF6, ENHO, GALNT1, LRP1B, FCMR, TEAD1, NBPF19, RPN2, TAP2, OR5B21, CCDC89, KIR3DL2, TTLL3, SELENOP, ADAMTS5, MROH7, EMP2, GSTM3, STARD9, OR2L3, CCDC200, MORC1, CFAP44, SEMG1, CILK1, SERPINE2, DLGAP5, AOX1, BCAS3, MNS1, PRNP, PKD1L1, GABBR1, MT1E, ST20-MTHFS, MYOCOS, PSG4, SPTSSA, TMED7, CDHR3, MKRN3, SPRY2, ITFG2, PIGP, POPDC1, TVP23C, NYNRIN, MRPS6, SLC52A1, FAT1, RCN2, AQP11, SCUBE2, PRSS12, SLC11A1, TNFRSF21, G3BP1, GP1BB, SHISAL1, CLEC6A, EPCAM, LIX1L, RPS12, LSMEM1, CHRFAM7A, RTRAF, DOK3, RECK, NOB1, MXRA8, C1QA, SLC25A20, SLCO5A1, LBX2, PNRC2, NID1, MSANTD1, GNG11, MORC3, ZFHX2, CLDN9, WBP11, PSMA2, FBLN1, PGAM2, COL18A1, RPL10A, TOM1L1, AMDHD1, ANO2, FMN2, PRDX4, LRIG3, TIPIN, TJP1, TXNDC9, SNURF, F12, IFNL1, SLAMF8, CPXM2, ADCY4, CPM, BMI1, ZNF239, PIEZO2, ADAM33, LCT, AGER, PPP2CB, CSKMT, TNNC2, INSYN1, TCAP, PAGE1, PPIAL4H, FAM111B, APOBR, ENG, MSS51, FAM153A, PTGES3L, SCLT1, OR52H1, NFASC, STARD7, GIMAP4, C1S, EVI5, MATR3, LTB4R2, BCL9, HPCAL4, FABP5, METTL18, NKPD1, GPATCH11, CEP55, DEGS1, KIR2DS4, ELN, HTRA1, DUX4, RAB11FIP5, NBPF9, DNHD1, ARG1, PLAC8, DHRSX, ABLIM2, PCDHGB2, ZXDB, ILF2, PLIN4, SPTBN5, FRAS1, IFNLR1, SLC25A48, ACTR2, TAF11L2, MRPL32, BTBD19, PRKN, PPP1R8, SGSH, GABRG2, CEMIP, MKLN1, UBE2D4, NEDD9, ACSS3, DND1, GIMAP6, ACAA2, SSR2, MIA, MISP3, TRMT10C, KCNK13, FBXO32, PACSIN3, RHBDF1, PAQR6, SIRT5, RPL9, ZNF608, CILP, BOK, CPVL, C1orf226, ADH5, UBE2S, DRICH1, NAXE, GRK7, AURKA, UNC5CL, ATP5MK, TCP10L, ITGA11, COL1A1, CD247, NRSN2, CALU, EHF, CALCRL, ALPK3, EFS, ZNF497, MB21D2, ELMO3, MEGF6, FPR3, KCP, ARHGAP26, CTSG, CD24, MYEF2, SLTM, EPB41L4A, ZSCAN21, ACOXL, SOX6, RAB40AL, C1QTNF5, FST, PRSS53, ANKDD1A, PERP, CCDC66, HORMAD1, NNMT, PCSK4, SH2D1B, LAMP3, AHNAK2, PF4, MRPL21, SRPRB, WFIKKN1, CMTM1, CCNL1, RFX2, EIF3I
Column: Table2.XLSX-SupplementaryTable2_KOKS_FC1_5-hgnc_symbol

Genes (90): PON1, XBP1, KIF5A, SARM1, ATXN2, AMFR, SPTLC1, PNPLA6, CDK5, CHRNA3, C19orf12, SETX, TBK1, OPTN, BSCL2, SOD1, SPG11, DYNC1H1, RNF220, EWSR1, SIGMAR1, RIPK1, KANK1, SCYL1, GLT8D1, PRNP, AR, NOP56, TRPM7, ATXN3, FIG4, PON2, ALS2, DCTN1, CFAP410, WDR7, TUBA4A, NEFH, LRP12, VEGFA, PAH, VAC14, HSPB8, C9orf72, ELP3, ATP13A2, DNAJC7, GLE1, PRPH, CCNF, FUS, TFG, UBQLN2, ERBB4, DBR1, CHCHD10, ALS2CL, CHMP2B, TIA1, HNRNPA1, ANG, BICD2, CAPN1, ACSL5, SCFD1, NEK1, HTT, PSEN1, CYLD, UCHL1, MOBP, LGALSL, VSX1, GRIA2, PFN1, MATR3, DAO, CAV1, VRK1, CD40LG, GRN, PON3, SLC1A2, ANXA11, VCP, IGFALS, SLC52A3, VAPB, HNRNPA2B1, TARDBP
Column: Table3.XLSX-my_genes_annNEWALSGENES-ensembl_gene_id

Genes (96): ERBB4, ALS2CL, UCHL1, NEFH, DAO, FUS, ATXN2, ACSL5, MAPT, SIGMAR1, PON1, TRPM7, CHCHD10, SARM1, ATXN3, CYLD, OPTN, VCP, RNF220, KIF5A, PSEN1, PAH, SETX, SMN2, SPTLC1, RIPK1, DNAJC7, SPG11, VEGFA, GRN, BICD2, AR, BSCL2, ELP3, PRPH, FIG4, WDR7, CAPN1, DBR1, CFAP410, HNRNPA1, TUBA4A, GRIA2, NOP56, HSPB8, SCFD1, MATR3, ALS2, TARDBP, PON2, ANG, ATP13A2, DYNC1H1, SQSTM1, ANXA11, CDK5, PRNP, CHMP2B, TIA1, TFG, PON3, AMFR, HTT, VAPB, VAC14, C19orf12, NEK1, SLC1A2, SCYL1, TBK1, CAV1, LGALSL, KANK1, SOD1, TAF15, VRK1, PFN1, NIPA1, IGFALS, SMN1, HNRNPA2B1, PNPLA6, EWSR1, GLE1, C9orf72, CD40LG, CHRNA3, LRP12, CCNF, VSX1, DCTN1, UBQLN2, XBP1, GLT8D1, SLC52A3, MOBP
Column: Table3.XLSX-my_genes_annNEWALSGENES-external_gene_name; Table3.XLSX-my_genes_annNEWALSGENES-hgnc_symbol

Paper: PMC11750576 (part 2 of 2)
